Source: Rummagene, which extracts columns of genes from supplementary tables. Genes are given as human symbols even where the study used another organism, and not in the table's order.

Genes (6): BAG6 C6orf47 CLIC1 GPANK1 MSH5 PRB3
Column: fpls-10-00779.nxml--Vaccine_group
Caption: two negative controls (plant extract from A. tumefaciens-infected plants containing empty vector and PBS) (**Table 1**)  Vaccine group information for immunization studyG1G2G3G4G5G6G7G8

Paper: PMC6597877
